Paper: PMC9822106 (part 13 of 178)
Source: Rummagene, which extracts columns of genes from supplementary tables. Genes are given as human symbols even where the study used another organism, and not in the table's order.

Column: pcbi.1010761.s009.xlsx-Endo_GEMs-V1299
Genes (24): CCDC32, MTO1, GATAD2A, PTAR1, VPS36, KIAA0040, ASRGL1, KLHL15, RUBCN, CCL3, BCAM, RCAN1, RRAGB, NSUN6, SLC38A9, TMEM176A, CRKL, TRAK2, GCLM, RNF14, BACH1, ENPP2, MORC3, TUBB4B

Column: pcbi.1010761.s009.xlsx-Endo_GEMs-V1300
Genes (27): OGG1, ZNF224, MARCKSL1, PBX3, PBX2, INO80D, NR2C2, SENP3, THADA, KLHDC4, PLEKHF2, SIPA1L1, GNAQ, MAST4, CCDC126, LRIG2, MCPH1, COG3, B3GALT4, KANK3, RPA1, MAN2A2, SPEN, RBM12, LTN1, ZSWIM9, IDNK

Column: pcbi.1010761.s009.xlsx-Endo_GEMs-V1301
Genes (26): ARL8B, DUSP1, ARID3B, ZNF512, TENT2, SELL, RASSF7, CARMIL2, MMD, ZIK1, TSLIG3B, HMGB2, APOL1, TRAF5, ERO1A, ECD, SFT2D2, PDE12, SGMS1, NOL12, HNMT, DICER1, FLCN, ISLR, NEK4, WAPL

Column: pcbi.1010761.s009.xlsx-Endo_GEMs-V1302
Genes (26): ATP6V1B2, CCNL2, SF3A1, TRAPPC5, CHI3L1, NECAP1, TNFRSF1B, EID2B, TRAPPC11, UBE4B, RPS6KC1, CNST, SMG7, PLOD2, VPS45, CLASRP, AASDH, GPNMB, ASCC3, GSDMB, TOR1AIP2, MRPL1, CUL5, CTBP2, KMT2B, ZNF780B

Column: pcbi.1010761.s009.xlsx-Endo_GEMs-V1303
Genes (26): URI1, COG2, NRDE2, AGL, BRAF, MX1, FBXO3, RHOJ, VPS13D, SMYD4, PPP6R1, SLK, NDST2, THAP2, MTMR6, ENGASE, ANKRD49, TUBB, AGER, ACTA2, CHST15, SHROOM4, PTPN9, ZBTB25, NEO1, SQLE

Column: pcbi.1010761.s009.xlsx-Endo_GEMs-V1304
Genes (24): CREBBP, CCND2, FMO5, ZNF559, SIRPG, FCSK, PTGS2, UCN, TOPORS, FAP, MLYCD, ZNF333, HIRA, STK38L, PPP1R9B, MMP9, PFKFB3, CTDP1, NAA30, FRYL, BBIP1, UBE4A, ARL5B, RP9

Column: pcbi.1010761.s009.xlsx-Endo_GEMs-V1305
Genes (23): TMEM41B, GPANK1, LSR, MPP7, DIS3L2, GATAD2B, RMND5A, RNF214, HERC4, BBIP1, HIC2, FCHSD2, ZNF384, ITPR2, MEI1, FBXL20, DPF3, ST3GAL6, ARL5B, SLC6A6, AMN1, TRIM13, FES

Column: pcbi.1010761.s009.xlsx-Endo_GEMs-V1306
Genes (26): RIPK2, ASNSD1, FOXO4, ATP11A, CREB3L2, C2orf68, CCDC28A, CKB, DRAM1, USP36, MOSPD2, OSBPL7, GBP3, MYSM1, CLASRP, KDM5C, ZNF302, U2AF1, CRTC2, TBC1D14, CXCL14, MAP3K5, MTMR1, EEIG2, ZNF384, EZH1

Column: pcbi.1010761.s009.xlsx-Endo_GEMs-V1307
Genes (28): PODXL, NPLOC4, NADSYN1, DIS3L2, VPS53, PRRT3, TUBGCP4, SH3BP2, ZDHHC2, NBPF12, PRR14L, MMRN2, DST, SPINT1, ZNF493, ADGRE2, MLLT6, PRKAG2, CEP250, LYST, KCTD20, IL26, GTF2H2, TPPP3, CSF2, TRRAP, BCL2, MTMR4

Column: pcbi.1010761.s009.xlsx-Endo_GEMs-V1308
Genes (27): DSTYK, SF3B3, BRPF3, BCAM, SLC37A3, IL11RA, ASPHD2, CLASP2, AP5M1, ZNF83, TSC1, KRT17, RGP1, TFCP2, BACH1, ZNF573, MATN2, PCMTD2, ZNF169, SPNS3, CD302, TBXAS1, HMOX1, IFFO1, RALGAPB, TRIM25, ARIH1

Column: pcbi.1010761.s009.xlsx-Endo_GEMs-V1309
Genes (27): OPA1, PIGA, SCO2, ZDHHC1, SGK1, CDK12, STRN, CAMK2G, FEM1A, KRT15, GPR155, BRSK1, RBM34, ZNF592, PHF7, ATXN7L2, ZNF277, NPIPA1, MAP2K7, ATG16L1, EFR3A, RMND5A, SHPRH, AGER, NUP98, WDR54, BATF3

Column: pcbi.1010761.s009.xlsx-Endo_GEMs-V1310
Genes (24): GIMAP8, IFIT3, FBXO38, AQP3, LAMP5, STIM1, POLH, TM7SF2, ABCB1, BTN2A1, TGFBI, PHTF2, ACP5, HOXB3, ADAM15, XAB2, KAT2B, TENT4A, SLC71A2, ANKS3, RXRA, PRKACB, RAB27A, ZNF821

Column: pcbi.1010761.s009.xlsx-Endo_GEMs-V1311
Genes (26): ATXN7, LCOR, INTS3, TOPORS, PYROXD1, MTSS1, KIDINS220, COL5A3, TGFBRAP1, GPR82, CD86, CENPB, PDP2, XPNPEP3, KAT7, ZCCHC2, ZNF518B, GPX2, ZNF7, JAK3, POLR2J2, TMEM80, PPWD1, SPRR1B, VTI1A, IRAK1

Column: pcbi.1010761.s009.xlsx-Endo_GEMs-V1312
Genes (29): TENT5C, SHLD1, PPM1A, SLC20A1, TAF3, FRAT1, THAP1, ZBTB40, DMXL1, DHX38, LTBP4, APOLD1, SYNE2, DGLUCY, RANBP6, CREBBP, MID1IP1, UTY, AGFG1, RFNG, ANKRD13A, DUSP22, CEPT1, CCNG2, INSIG1, TYROBP, PHF8, ZNF333, ZNF780B

Column: pcbi.1010761.s009.xlsx-Endo_GEMs-V1313
Genes (27): HAUS3, ZC3H6, ANKRD36C, ORC4, KMT2D, ME2, MED13L, SGF29, VPS11, CASD1, NUMA1, PXK, RABL2A, GEMIN7, AEBP2, ASNS, FMO5, HHEX, ECD, KDM2B, FOXJ2, GOLPH3, CSTA, TMEM60, ABCA5, ARPIN, MLLT6

Column: pcbi.1010761.s009.xlsx-Endo_GEMs-V1314
Genes (28): C21orf91, ZNF264, UBR3, RB1, ZNF577, TNKS2, TTC38, MMP7, ELL, FOXO3, THRA, ACE, CDC42EP3, CRYAB, ZCCHC7, DUSP16, MAPKAPK2, DSP, TUT1, ABHD13, FBXO41, ZFYVE27, IGFBP7, HIPK1, MMP19, PALM, PCMTD2, NACC2

Column: pcbi.1010761.s009.xlsx-Endo_GEMs-V1315
Genes (28): HCFC1, PPM1A, TBCD, L1TD1, ABRAXAS1, DSTYK, PLAUR, ZMYM6, RANBP9, OMA1, ZNF701, FBXW4, ADA2, TGFBI, NPW, DXO, ANKRD36C, DENND5A, BRCC3, CCDC186, ZBTB7B, SDR16C5, GPD2, ZNF329, BPGM, METTL8, DDIT3, ZNF775

Column: pcbi.1010761.s009.xlsx-Endo_GEMs-V1316
Genes (23): RLF, SCN1B, NCALD, MICA, ADGRE2, BRCC3, PDGFRB, ATP2B4, MEPCE, ERN1, TUBA1B, XPA, ETFDH, DHRS1, MAN2A1, PIK3CG, ZMYM6, DICER1, CH25H, PLOD2, SAXO6, CREBBP, GPR132

Column: pcbi.1010761.s009.xlsx-Endo_GEMs-V1317
Genes (27): HEXD, ZNF611, COL15A1, DRC12, ARSD, ATOSB, DDX60, HEATR1, IFIT1, PPP1R12B, IPO8, MICAL3, PTMA, RAB21, LIMD1, CSF2RB, ZNF467, RASD1, RIPOR2, PCOLCE, PGGT1B, GPR160, STIM1, ARIH2, WRN, ITPKB, CEP290

Column: pcbi.1010761.s009.xlsx-Endo_GEMs-V1318
Genes (27): RECQL, CDK12, CNOT4, GHRL, MAGEE1, ESYT2, RAP2C, LTB, CD93, CXCL11, BACH2, XRN1, LYST, CDK11B, SLC25A53, LASP1NB, NCBP3, PDK3, FOSL2, NAIP, FBXW7, SGMS2, DENND2C, IL4R, CREB5, R3HCC1L, ZNF787

Column: pcbi.1010761.s009.xlsx-Endo_GEMs-V1319
Genes (26): RAB3GAP1, ZNF654, H2BC5, ZFP62, NUP153, ATF7IP, CBLL1, F8, MAN2B1, NAA30, BANP, MYSM1, MED15, METTL3, PGGHG, TENT4B, DBF4, SNCA, RELT, CRLF3, SEC23IP, NLRP1, ARHGEF6, FOS, SARDH, PPIL2

Column: pcbi.1010761.s009.xlsx-Endo_GEMs-V1320
Genes (28): IGFBP6, SWAP70, MBD6, FAM110D, EXOC2, PIM2, ENDOV, PILRB, SLC40A1, DMXL1, COG5, KIF13A, CENPV, RP9, CTDP1, TMEM154, SEC23IP, FBXO34, CCND1, CCDC7, MTERF2, ARMC8, COL5A2, AOPEP, FOXO4, PYGL, MDM4, NLK

Column: pcbi.1010761.s009.xlsx-Endo_GEMs-V1321
Genes (26): CTTN, TMEM62, NCOA4, TXNRD1, KLF10, AGFG1, S100B, FHOD1, FHIP2B, UBA1, SPG11, PDK4, TOP3A, APCDD1, TRIM13, NEDD1, RFX7, AP1M1, PPP2R5E, MROH1, HIRA, STIM2, NTS, AVL9, COP1, PRIMPOL

Column: pcbi.1010761.s009.xlsx-Endo_GEMs-V1322
Genes (28): VIRMA, PGAP6, SPARCL1, TMOD1, ATXN3, CRTC3, UMAD1, GAS7, C9orf72, DHX34, UHRF2, KDM5D, INTS1, NFYA, SHLD2, RAPGEF3, PEX39, FBN1, FNDC3A, SUMO4, HILPDA, ARHGEF37, OLFM2, RASSF7, CD302, RBP1, UNC13D, DSE

Column: pcbi.1010761.s009.xlsx-Endo_GEMs-V1323
Genes (26): TOB1, EXTL3, CXXC1, LYRM7, ZNF383, ITGA9, C10orf95, MIIP, RPS6KC1, HFE, IFIT2, MTMR1, DTX3L, NREP, TMEM91, DAPK2, DENND10, DUSP1, METTL3, GSK3B, TPP2, CXorf38, CPSF7, NFKBIA, RNF170, DGKQ

Column: pcbi.1010761.s009.xlsx-Endo_GEMs-V1324
Genes (22): IFIT2, SGSM2, TAS2R14, LRIF1, HIC2, MCM3AP, TECPR1, DNAJB4, LGALS1, PTP4A3, TMEM267, GIGYF1, LDB2, TBC1D20, CCDC91, MZF1, SLC2A3, IGF1, THAP12, IRAK1, NADSYN1, RHOJ

Column: pcbi.1010761.s009.xlsx-Endo_GEMs-V1325
Genes (26): OSTM1, GXYLT1, CD79B, PEX26, SDCBP2, ETFDH, FBXO33, ZNF28, ZNF292, OMD, SYNJ1, MZF1, TNFRSF1B, PRR12, FBXO11, RABL2A, SEC24B, SLC7A5, SGTB, RIC3, NFATC2IP, C2CD2L, ZBED6, PUS7L, DICER1, GMFB

Column: pcbi.1010761.s009.xlsx-Endo_GEMs-V1326
Genes (28): ATP8B2, SUPV3L1, CXCL1, KLHL20, CTBP1, SRGAP2, IGFBP3, NAPEPLD, SNAPC4, WDR82, BAG5, ZNF775, MMRN2, ERAP1, ZNF684, RFXAP, GPAT4, SIPA1L1, TK2, ALOX5, TMEM33, PHF12, BCL3, ZNF92, TMEM164, SNCG, PRR4, MID1IP1

Column: pcbi.1010761.s009.xlsx-Endo_GEMs-V1327
Genes (29): CASP10, DHX38, ITCH, ZBED4, MDFIC, TYMS, AKT3, DCAF5, MKNK1, GXYLT1, VWA5A, ZNF200, CAMK1, LPAR2, CAMK2G, MARF1, GM2A, STEAP1, SIPA1L1, PRR4, GNG7, CSKMT, DEFB1, MAP2K7, TRAPPC10, P2RY8, DOT1L, GDAP2, SLC6A16

Column: pcbi.1010761.s009.xlsx-Endo_GEMs-V1328
Genes (27): PCYT2, STIM1, SIPA1L3, NEDD1, SMG6, ZNF785, WHAMM, CDKN1C, ORC4, SP4, NBR1, KANSL2, POM121C, TSC2, PPFIA1, STAP1, CNPPD1, ZNF564, GAK, DNAAF9, WDR26, ZNF91, CNEP1R1, KLHL24, DENND4B, GNA15, ZYG11B

Column: pcbi.1010761.s009.xlsx-Endo_GEMs-V1329
Genes (26): PRMT9, UNK, CCDC97, RHOT1, H1-4, RPRD1A, WDR76, PPP6R3, NUP214, TBKBP1, CMTM8, GIMAP5, ZNF507, TGM1, SBNO2, ZNF316, LPGAT1, CAAP1, RFX5, MMEL1, SMYD4, ZSCAN26, IFI27, PCBP3, KLHL8, ZNF74

Column: pcbi.1010761.s009.xlsx-Endo_GEMs-V1330
Genes (25): ADNP, MANBA, TBC1D10B, PCDH12, SYNJ2BP, ZSCAN18, RFFL, MT1X, CUTC, ZFP14, ATP13A2, VPS13D, COL1A1, ZCCHC8, CC2D1A, MPPE1, DCP2, FMR1, F8, CRTC2, ZSWIM4, CHD7, TRIM4, KLHL15, RNF146

Column: pcbi.1010761.s009.xlsx-Endo_GEMs-V1331
Genes (25): MTRFR, SLC25A38, KIAA0040, VPS52, ELL, NDE1, XPA, PTBP2, PAFAH2, YTHDC2, CRKL, ZFPM1, COG3, NPLOC4, FAM24B, PABIR2, PRKAR2B, RPA4, FHL3, TCF7, AMN1, ZSCAN25, TFDP2, PPP6R2, RPRD2

Column: pcbi.1010761.s009.xlsx-Endo_GEMs-V1332
Genes (27): FAM184B, TNFRSF21, CAMK2D, KDM2B, NSF, EXOC4, ARL5B, TEPSIN, FAM13A, BRCC3, CEP295, SLC71A2, WDR59, ZNF671, SLC25A24, ARSA, RBM26, ZSWIM6, ZNF600, ADAM15, SMAGP, STAM, NSUN3, ENDOV, UACA, HCFC2, ATP11B

Column: pcbi.1010761.s009.xlsx-Endo_GEMs-V1333
Genes (28): ZNF319, TFE3, AK5, DYNLL2, MTMR3, GBP1, DUSP22, CPE, TRIM13, CYB5D2, ASAH1, SLC25A44, ACAP3, SLC49A3, POLD4, PPP6R3, POLRMT, ST6GALNAC3, SHLD2, VCL, PPP1R12C, DAPK2, PPP1R9B, UVRAG, PIEZO2, GABBR1, ZNF394, SLC43A2

Column: pcbi.1010761.s009.xlsx-Endo_GEMs-V1334
Genes (27): RPS6KA5, TFE3, MCTP2, TRIM13, IGFBP6, TAPBPL, ZNF431, INTS4, RGPD5, KLF16, SMCHD1, PELI2, SLC16A7, UBXN2A, PHACTR4, TMEM176A, PLAGL1, TMEM127, GLIPR2, ARHGAP25, NACC2, USP53, ZNF117, DFFB, KMT5C, IP6K1, FEM1B

Column: pcbi.1010761.s009.xlsx-Endo_GEMs-V1335
Genes (27): MAN2A1, ZBED6, POLR2J2, ATM, TNFRSF25, OSBPL7, RUFY1, SLC7A5, KYAT1, SCAPER, SLC2A4RG, NPLOC4, TUBE1, ZNF254, ZSCAN26, PLCG1, SEC24C, RC3H1, KIAA0319L, SHLD1, MYH11, SLC39A10, GNA13, TMEM86B, LRRC28, ATP7A, P4HA1

Column: pcbi.1010761.s009.xlsx-Endo_GEMs-V1336
Genes (28): VPS33B, NCOR2, BEX3, FGFBP1, NUP160, DNAJB4, TTC32, SETDB1, KMT2C, NOCT, ZNF626, USP11, ZNF234, TSPAN5, RABGAP1, ADAT1, DHX34, SPEF2, RRN3, RALGPS2, SCYL2, ST3GAL2, MBD3, TFEB, MED13, SLC7A6OS, TMEM131L, STK38L

Column: pcbi.1010761.s009.xlsx-Endo_GEMs-V1337
Genes (27): LPCAT4, CCDC97, TRIM14, ANPEP, SPSB2, PPIF, RNPC3, PSMA6, NUP160, SERAC1, TRMO, SPTY2D1, LPAR2, BLM, LTO1, ORC2, UBR2, RAB3GAP2, MTHFR, TMEM107, KLF16, DDX19A, LENG8, NUDCD3, ENTPD4, MAGEH1, SLC20A1

Column: pcbi.1010761.s009.xlsx-Endo_GEMs-V1338
Genes (26): CRADD, HEMK1, ARHGEF2, ZBTB10, B3GNT5, SLC4A7, CDYL2, POGK, TMEM273, NPRL3, CMTR2, MAP3K3, CDKN3, CAAP1, SPTY2D1, NAPEPLD, MLXIP, PLA2G2A, NICN1, HSPA2, CXCL17, CCNY, CFAP410, ANKRD36B, GPD2, RGP1

Column: pcbi.1010761.s009.xlsx-Endo_GEMs-V1339
Genes (26): MICA, MYL11, MTRFR, YTHDF3, YTHDC2, WDR48, TAL1, FANCA, RANBP2, TRAPPC9, FHIP1B, PBXIP1, ISG15, SENP5, ADGRF5, HEXD, AKT2, LZTR1, FAM8A1, HAS1, UBA7, GZF1, ZFYVE28, PABIR2, STXBP3, NKAPD1

Column: pcbi.1010761.s009.xlsx-Endo_GEMs-V1340
Genes (28): ZNF2, TM7SF2, STC2, AGA, CREB5, DPP4, RAB3GAP1, PNPLA6, SETD1B, GABPA, RPS6KA4, TIPARP, KAT6A, SERINC5, TBC1D4, INTS1, FOXP4, ZNF529, PTPN12, HELB, ZZEF1, CFB, NCKAP5L, AMPD2, TMEM131L, IER5L, DYRK1A, PRR14

Column: pcbi.1010761.s009.xlsx-Endo_GEMs-V1341
Genes (27): TNFSF13B, GRIPAP1, GPATCH2L, PIK3C3, CCDC14, HSPA1B, ATP11A, TRIM11, CENATAC, ADAMTS1, MCTP2, NCOA2, STIM1, SMURF2, ADCK1, TLE3, DENND10, OMA1, PPP1R16B, TLE1, GABARAP, LDB2, PLXNA3, PDK3, ATF2, DIAPH2, SBF2

Column: pcbi.1010761.s009.xlsx-Endo_GEMs-V1342
Genes (25): ZNG1B, CYTH3, JOSD1, EPM2AIP1, FCGR2A, RNF141, ATG16L2, SMCHD1, FBXO28, SP3, AGPAT3, ZNF276, ATP1B1, FOXN2, SERPINB3, PPP6R2, RCBTB1, RNF14, MXD1, TMEM176A, ACSS2, EVI5, EXOC4, NUSAP1, LPAR2

Column: pcbi.1010761.s009.xlsx-Endo_GEMs-V1343
Genes (27): MTHFR, APOBEC3F, HSPA1B, NPC1, MR1, DST, SLC9B1, PRKACB, ATP5MGL, GPR68, GPX3, KLF11, KIAA1958, PIF1, PDE12, THAP5, AKAP8, PAXBP1, C6orf132, SPHK2, EML4, TRIP12, TOR4A, GALC, QRICH1, ZNF2, HSPB1

Column: pcbi.1010761.s009.xlsx-Endo_GEMs-V1344
Genes (25): EGR1, NAA16, TPCN1, TMEM267, MTO1, RNF216, CDK17, PLAT, MEF2D, SFI1, MAP3K3, SLC43A2, MVB12B, TOB1, LCN2, ARHGAP11B, UBA1, KANSL1, TANGO6, ATXN2L, ABLIM1, CCDC102B, ZSWIM9, UBLCP1, TBC1D4

Column: pcbi.1010761.s009.xlsx-Endo_GEMs-V1345
Genes (26): IREB2, STARD4, ID3, EGLN3, MME, CARD11, MON1B, TAF6L, GPCPD1, ZNF430, GIMAP8, LZTR1, ZNF517, ORC2, RNF43, APOA1, PMAIP1, TMEM60, CLMB, SPRR1B, MAPKAPK2, ARHGEF9, PRR14L, CCNYL1, IL4R, DGCR8

Column: pcbi.1010761.s009.xlsx-Endo_GEMs-V1346
Genes (27): PDE12, CCDC57, PHKB, ZNF84, H2AZ1, SLC2A4RG, MTSS1, CXCL10, SBNO1, SHLD1, ARHGAP11B, SLC6A16, ARID4A, ATE1, GDAP2, UNK, S100A7, GADD45A, EXOSC6, CNPPD1, DEPP1, ZSWIM8, MPHOSPH9, CCDC144A, NFX1, RFWD3, RPAP2

Column: pcbi.1010761.s009.xlsx-Endo_GEMs-V1347
Genes (27): TRIM4, TCEANC2, IQCB1, PIBF1, ATE1, EPB41L3, ABR, BEX2, ZNF628, RAD54L2, PNPLA8, ATP11B, ZNF821, TRIM46, ANKRD36B, OGT, RAD1, PCNX1, IRGQ, ZNF738, ZNF253, DCP2, SH3BGRL2, WDR73, GABBR1, PURA, FBRS

Column: pcbi.1010761.s009.xlsx-Endo_GEMs-V1348
Genes (28): IGFBP7, LRIG2, RNF103, CCNYL1, C1R, PGAP1, CHCHD6, REXO1, RIN3, UNKL, ZDHHC20, PBX3, ABCG1, ZNF785, ZNF518B, JOSD1, LMTK3, ZNF333, NLRP1, RECK, ZSWIM1, MYO6, PCNX1, IL17RA, ZNF160, ZNF10, FAM110D, CBLB

Column: pcbi.1010761.s009.xlsx-Endo_GEMs-V1349
Genes (25): CTLA4, SMAD4, ITGAE, KLHL28, LMTK2, TMEM170B, H1-3, CD81, DDI2, MAN1C1, MRPL1, ZGLP1, ACOX1, MMD, SEC24C, TSPYL4, CD300E, DIP2B, HDIP1, IL1R1, NFYA, C1orf174, FAAP100, ZNF814, TOX

Column: pcbi.1010761.s009.xlsx-Endo_GEMs-V1350
Genes (26): SMAD7, MINDY2, CD36, NIPBL, CH25H, APOBEC3D, TECPR1, FAABTP, DCAF15, AEBP1, ANKRD36C, HP, MAML2, SLC43A2, C18orf32, CPSF2, SLC7A11, WASHC2C, PHF12, KLF10, CPNE5, APC, ZNG1B, ZNF25, PBRM1, ZNF683

Column: pcbi.1010761.s009.xlsx-Endo_GEMs-V1351
Genes (25): CLSTN1, APOL1, ABAT, KRT16, ACP6, SLC33A1, NUP160, RFX3, RAB29, SF3A2, CRISPLD2, FRY, PHF6, CLASP1, HPS1, APOE, ZNF37A, KAT6A, DPP8, JADE2, LPCAT1, MCM5, ACSS2, ORC2, IL13RA1

Column: pcbi.1010761.s009.xlsx-Endo_GEMs-V1352
Genes (26): NPL, ABHD13, PLXNA3, CDK11B, ITGB4, PRPF3, EPB41, CARS2, CXCL8, FICD, TFRC, LIPE, MRTFB, SUPT3H, MAN2C1, ADNP, RHOJ, SERINC5, SFT2D2, MMP19, RAP1GDS1, ZNF397, SGTB, HERC3, ZNF182, MIDN

Column: pcbi.1010761.s009.xlsx-Endo_GEMs-V1353
Genes (25): MAFF, OAS3, ZNF83, TMEM204, ZSWIM9, CABLES2, GTF2IRD2, TMEM100, ASPSCR1, PCNX1, EHMT1, KLHL20, WDR44, THEM4, PDCD1, SLC40A1, ARB2A, ST8SIA1, ZNF274, DCAF15, FAM110D, UBR4, GDAP2, TSPAN5, JARID2

Column: pcbi.1010761.s009.xlsx-Endo_GEMs-V1354
Genes (27): NEDD9, ETNK1, AARSD1, SNTB2, HSPB8, CDKN2A, METTL4, TBC1D9, ZNF567, NBPF14, CIC, STRBP, ZNF770, TMEM131, RNF24, C2orf76, RP2, ZNF566, ZC3H8, ARHGEF7, ACSF3, IL1RN, FAABTP, GPR65, TRIM33, PIK3R3, STAT6

Column: pcbi.1010761.s009.xlsx-Endo_GEMs-V1355
Genes (27): LAIR1, AGA, PIEZO1, GALT, KLHDC10, ARIH2, GGA3, PHLPP2, ESYT2, PHAF1, GALNT11, TRIM5, DIP2B, SRBD1, BDP1, RAP1GDS1, PAEP, ATP6V1E2, ZNF121, TLR4, OTUD1, KDM3B, DENND5A, RAB20, SMC1A, PRPF39, DUSP22

Column: pcbi.1010761.s009.xlsx-Endo_GEMs-V1356
Genes (27): TFPI2, FAM217B, HSD11B1, HMG20A, PCSK5, DAAM1, RBL1, USP7, SS18L1, UCN, METRNL, CTSS, HECTD4, MDM2, CXCL2, AZI2, KMT2B, SNX14, CHFR, UBLCP1, PSEN1, ZSWIM4, LMNB1, PIAS3, TRIM35, CDK12, EXOC3

Column: pcbi.1010761.s009.xlsx-Endo_GEMs-V1357
Genes (24): TIPARP, WDTC1, SLC31A2, CTSL, HCFC2, PSME4, PLAT, HLX, ING1, SAXO6, PDGFRA, ZNF75A, POLRMT, GPALPP1, VPS13B, CEP128, ZNF701, CXCL11, TRIM25, BCL11A, BNIP3L, VPS8, RAP1GDS1, ERCC5

Column: pcbi.1010761.s009.xlsx-Endo_GEMs-V1358
Genes (28): ACAT1, CWC25, ALG12, PLXNA3, CNOT6, STAM2, SIGLEC14, ZNF274, PCNX1, ETFDH, CCDC30, SPIDR, AEBP2, ATOSB, TMEM107, VPS26B, VPS41, KANSL1L, NINL, INPP5B, ZNF740, FCHO1, RNF216, ORC4, GPAT4, ZBTB33, LPIN2, FBXL17

Column: pcbi.1010761.s009.xlsx-Endo_GEMs-V1359
Genes (25): PPP1R14B, STX16, LZTR1, PMS1, HOXB3, SERTAD3, RABEP2, RASA1, RRP12, HMGB2, KDM7A, C1orf21, MMP11, SYNPO2, IL33R, MT2A, APMAP, SOX18, CKS2, ING3, RAD51D, ZSWIM8, KIF13A, SLFN12, LIPE

Column: pcbi.1010761.s009.xlsx-Endo_GEMs-V1360
Genes (29): CAPN3, MLLT10, ALG11, SLC39A10, TBCD, DPYD, POLD4, NOL10, CPQ, JUNB, DOCK11, ARB2A, LRRC75A, KIF20B, SERAC1, ZNF784, PIEZO2, MYO7A, SCG5, SUSD6, ATG14, CTSC, F5, PGGHG, VPS45, C1orf21, BACH1, CTLA4, TMEM167B

Column: pcbi.1010761.s009.xlsx-Endo_GEMs-V1361
Genes (26): LMBRD2, CFB, TSPYL2, HNRNPUL2, GADD45B, KIR2DL4, SERPINB9, ARFGEF1, ZNF292, H2AX, PID1, AXIN1, STAT2, NAPEPLD, OGG1, CLDN14, DMAC2L, CXCL14, APOM, LST1, PSME4, KDM6B, WDR82, CEP250, LRIF1, FAM76B

Column: pcbi.1010761.s009.xlsx-Endo_GEMs-V1362
Genes (27): RECK, ZNF562, NTNG2, RELL2, ZDHHC21, NRF1, MAP3K8, ZNF10, CLOCK, STX12, PLXNA3, ZNF302, ZNF257, LMBR1L, SNX30, RPS3A, XPNPEP3, BLVRB, CUL4A, TAOK1, TUG1, GBA2, CABIN1, DDHD2, PRPF39, TBC1D15, KDM2A

Column: pcbi.1010761.s009.xlsx-Endo_GEMs-V1363
Genes (26): KIAA0232, UBQLN2, COL9A3, CCL18, ZNRF2, PLK2, FAM221A, MID1IP1, AKAP8, TPP2, VPS36, B3GALT4, HRH2, PHTF1, DCUN1D1, GRK5, HIP1R, SAMD8, PLCXD1, SHTN1, RNF38, CCDC14, RAD54L2, NSUN6, GOLPH3, TBKBP1

Column: pcbi.1010761.s009.xlsx-Endo_GEMs-V1364
Genes (25): TMEM41B, HELZ2, HPS3, RASA4, TFDP2, ACAP3, ASPSCR1, SOSTDC1, AGL, NSUN5, DENND1A, CEP290, GOLGA8A, PPP3R1, PIGR, KDM2A, IVL, NDOR1, LTA4H, FEM1C, CRTC2, PBX2, ZNF688, BCL2L11, KCTD21

Column: pcbi.1010761.s009.xlsx-Endo_GEMs-V1365
Genes (28): MED15, RETREG3, FAM13B, FURIN, TRIM4, PHLDB3, VPS26B, LAG3, KIN, CUL5, ZNF75A, SYS1, ARHGAP18, SKIC3, CLCN7, SERTAD2, RIN2, ZBTB43, SF3B3, DNAJC16, VAMP1, HIP1R, CYSRT1, DENND3, SLX4, CMTR2, RPL3, PREX1

Column: pcbi.1010761.s009.xlsx-Endo_GEMs-V1366
Genes (29): ANXA3, ZBTB11, GSK3B, KRIT1, KAT6B, ZNF264, PDK1, NAA40, CKLF, FBRSL1, ZNF844, ADAM28, HACD4, TAPT1, FBXL3, TRIM14, ZNF266, FAM91A1, KPNA5, USP19, ZNF316, NUAK2, FLT4, SEL1L3, EXOC2, C6orf132, SHROOM4, ETFBKMT, ESF1

Column: pcbi.1010761.s009.xlsx-Endo_GEMs-V1367
Genes (22): SGK3, KIF2A, KIAA1143, ZBTB40, NSF, POLG, HNMT, DYNLT2, INPP4A, DUSP18, HELZ2, CREB1, CREBZF, FLOT2, DYNC1LI2, AP5Z1, D2HGDH, NUP58, OSBPL11, ATG13, RTN1, RPS6KB1

Column: pcbi.1010761.s009.xlsx-Endo_GEMs-V1368
Genes (26): STMN1, RBM15, PSME4, REC8, KANSL1, CUL4A, TSPAN13, CHKB, DIP2B, CCDC186, AKAP17A, HFE, KBTBD3, ZNF277, PHLDB3, GPX2, SECISBP2L, GAS7, CKB, SERAC1, ZNG1E, MCM3, ATE1, USP47, ANKS3, SOCS5

Column: pcbi.1010761.s009.xlsx-Endo_GEMs-V1369
Genes (25): PPP1R3F, ZNF585A, ZDHHC17, ATAD2B, ZNF561, SYNC, ZNF592, C3orf62, INTS1, NNMT, TMUB2, USP32, MMP14, FCSK, NPHP3, DCP2, KLHL21, DCN, CLMB, KLHDC7B, SPTLC2, TOP2B, UNC119, TNKS, TMED8

Column: pcbi.1010761.s009.xlsx-Endo_GEMs-V1370
Genes (28): C12orf60, CREB3L2, ATXN7L3B, PCOLCE, APOC1, ABCA1, MTM1, TTC9, RBM26, SNAI2, ZNF544, PPM1A, ZNF33A, POLH, USP51, SFT2D2, CAVIN2, LY6G5C, IL13RA2, DMTF1, SEMA6B, SYT15, STAT6, PLCG2, JOSD1, ADAT1, SKIC3, TRIP12

Column: pcbi.1010761.s009.xlsx-Endo_GEMs-V1371
Genes (27): MYO5A, DYNC2I1, GXYLT1, COL3A1, ATP2B1, AMFR, SMCO4, IRAK1, MAML3, CDC42EP4, ZDHHC20, AGO4, USP32, PIK3C2A, MAP1B, AGR2, STXBP3, MZF1, ZNF808, TRAPPC11, SMCHD1, ST6GALNAC6, HECTD4, RAB3D, PARP4, HPS1, CDAN1

Column: pcbi.1010761.s009.xlsx-Endo_GEMs-V1372
Genes (26): ST3GAL2, EP300, USP9Y, BACH1, IER5L, STAT5B, TMEM127, TBP, P4HTM, POU2F2, CAAP1, GPR84, GXYLT1, JAG2, PLCE1, H3-5, JDP2, ULK1, DCP2, THAP6, TLE1, INPP4A, EXD3, CREBZF, SH2B1, ASB1

Column: pcbi.1010761.s009.xlsx-Endo_GEMs-V1373
Genes (23): KRT78, POU2AF1, DAPL1, HNRNPUL2, MTMR9, SLCO4A1, CAVIN2, PDLIM1, TPP2, C1orf174, CLN3, FHL3, SMARCC2, NRF1, CASC3, OXSR1, METTL3, ZNF677, PRMT7, AGO1, SPG11, ELMO1, HSPBAP1

Column: pcbi.1010761.s009.xlsx-Endo_GEMs-V1374
Genes (25): LTA4H, PLEKHG3, GAS7, ENPP4, POFUT2, GPM6B, NAA40, TMEM116, GRB10, MON1B, EDEM1, HNRNPUL2, CEP135, GPALPP1, BCL6, MCF2L2, ZNRF1, ACTA2, ABCD4, TIMP3, TMEM131L, RFXAP, GRIPAP1, PGAP3, LDLRAD4

Column: pcbi.1010761.s009.xlsx-Endo_GEMs-V1375
Genes (22): AP1AR, FBXO42, USP9X, HAUS3, MESP1, ABHD2, ARMC5, PLAT, GSN, ICE2, BCAS4, FAAP100, DGKH, ORC2, YTHDF1, SIRPG, FEM1A, ARL17A, PRR5L, SEMA4A, SKIC3, WDR59

Column: pcbi.1010761.s009.xlsx-Endo_GEMs-V1376
Genes (26): CMTR1, RABGAP1, CEACAM21, MTMR12, PYGL, RNF113A, TFF3, NEK7, SLC25A38, SECISBP2L, GCA, ASPSCR1, AKR1C3, ZNF80, AMDHD2, SPOP, CCDC9, UBXN7, HNRNPLL, SLC26A11, MATN3, ZNF134, HHAT, STX17, GNA13, GPRC5A

Column: pcbi.1010761.s009.xlsx-Endo_GEMs-V1377
Genes (25): COCH, TTLL3, SLC2A6, NUP107, CYB561D2, ABCB7, GNA13, GPD2, PELI3, CUTC, SSBP3, ICAM1, BTN3A1, ADAP2, ENTPD4, POLR3A, TNPO3, TECPR1, STXBP3, PDGFRB, TGFB3, B3GAT2, FAM91A1, GALNT2, ATP1B3

Column: pcbi.1010761.s009.xlsx-Endo_GEMs-V1378
Genes (26): CPSF7, MCM5, GPR162, ANGPTL4, TMEM161B, ARB2A, SLC23A2, RELL2, TENT2, TIAM1, MIGA1, OPN3, COX18, UGDH, RASSF4, MKNK2, SMCHD1, ZBTB43, FOXK2, NPRL3, FLOT2, AUTS2, PRR7, NUAK1, STK39, CAMK2G

Column: pcbi.1010761.s009.xlsx-Endo_GEMs-V1379
Genes (28): HEATR5B, TCF7L2, MBTD1, HERC1, MKNK1, ADAM15, PLXNC1, MTMR4, CEBPD, FNIP2, CHUK, ADAMTS5, PRDM8, AP1G1, KIF19, PDZK1IP1, CCL28, SNN, F8A1, SF3A2, GABARAP, POLK, KCNQ1, ST8SIA1, PIM2, IFI44, ZFP90, UHRF2

Column: pcbi.1010761.s009.xlsx-Endo_GEMs-V1380
Genes (29): DENND4C, PPP3R1, GK, CDK11B, MMP11, PBX2, CPQ, CCDC180, MED26, OTOA, POLR1F, NUFIP2, TCF20, WWP2, ADHFE1, DYRK2, ZBTB7B, APOBEC3D, C6orf136, CHD7, RAB33B, PPP1R21, NRDE2, TRIB2, THEM4, TMTC2, TTC13, PPM1D, LRRC69

Column: pcbi.1010761.s009.xlsx-Endo_GEMs-V1381
Genes (27): HPS1, CTTN, GPD2, OSBPL5, IFFO1, KIF22, SMAD9, H2AC6, ZFP82, PPP1R12C, HOXB3, ZNF668, ZNF8, PRMT9, RIC8B, WIPF2, PLEKHA1, LPIN2, PIM2, NPLOC4, FAM91A1, PCGF3, STAT6, RAB39B, VPS13D, TOB1, ZNF280D

Column: pcbi.1010761.s009.xlsx-Endo_GEMs-V1382
Genes (26): CCDC57, MAP2K4, AGGF1, YTHDC2, DXO, DHX8, OLR1, ALG6, INPP5A, FBXO46, KLHL8, VWA5A, STIM1, PPP1R9B, SNRK, CSTA, JARID2, ZFPM1, ZNF227, UBA1, SLF2, FAM24B, ARRDC3, FNDC3A, COX18, RPA1

Column: pcbi.1010761.s009.xlsx-Endo_GEMs-V1383
Genes (24): DIDO1, GXYLT1, SP3, LCORL, RAB21, SPARCL1, SPHK1, USP25, DLG1, APBB3, RBSN, RPS6KA5, RPAP1, PHF6, PCOLCE, GRAMD1B, ZNF550, AMDHD2, ZNF84, AKR1C1, RIN3, ATP7A, CLASP1, PALM

Column: pcbi.1010761.s009.xlsx-Endo_GEMs-V1384
Genes (26): LCOR, CBX7, CDS2, ARHGAP12, RAB1B, CCL4L2, U2AF1, SCAMP4, CORO7, EBLN2, PRPF3, ZNF225, ITIH5, RRN3, ULK4, SMYD4, LETMD1, CCL21, PLAGL1, PHTF1, IPO8, ZNFX1, CXXC1, CNOT9, CFB, SERAC1

Column: pcbi.1010761.s009.xlsx-Endo_GEMs-V1385
Genes (27): PHF8, MAPK11, PIAS2, TMCC3, RAD51B, FAM217B, STX12, SOD2, APC, GCC1, FADS3, TRIM39, C5AR2, SERPINE2, FASTKD5, UAP1, RNF44, TXNRD1, ABHD10, MTMR6, SETD1A, CXorf65, GON4L, FZD3, RIF1, NUDT16, ANKZF1

Column: pcbi.1010761.s009.xlsx-Endo_GEMs-V1386
Genes (26): MYO7A, NFKB1, IPCEF1, GPRC5A, MED1, FBXO11, WDR82, PAPOLG, RMND5A, CRADD, NSMAF, TLR2, DOT1L, PPP1R16B, HARBI1, USP51, LRRC28, YY1AP1, TMEM91, KDM2A, ZNF385D, WDFY1, ZNHIT6, CHN2, LIX1L, PHLDA2

Column: pcbi.1010761.s009.xlsx-Endo_GEMs-V1387
Genes (26): ASPSCR1, PHC1, SZT2, TTC12, RECK, CBLL1, ZNF780A, SPOCK2, ZNHIT6, LRRC7, ZNF668, MED26, CCAR2, STRN, HELZ, RNF113A, CENPC, POGLUT1, SYT5, TRAPPC5, TYK2, GOLGA8B, APOE, UAP1, TMEM131, FRMD8

Column: pcbi.1010761.s009.xlsx-Endo_GEMs-V1388
Genes (28): EIF4E3, TMEM63A, NPRL3, CDK19, CLDN7, NKG7, LDLR, CDC14A, SNX27, CBL, TXNDC11, HDAC9, YTHDF3, NEK5, C11orf96, MBD2, ZNF33A, TFEB, KIF22, RNF141, PEX1, TNRC18, ZCCHC7, DDX3Y, OSBPL5, EDN1, DNAJC16, RP9

Column: pcbi.1010761.s009.xlsx-Endo_GEMs-V1389
Genes (23): FBRS, SLC11A1, ULK1, NLRC3, AGGF1, PLCG2, DYRK1A, TRIM8, B3GAT2, INPP5A, RHOU, COA6, IFT38, GGA3, POLM, GAN, H4C3, SPEN, KLHL15, GPHRB, GCNT1, NUP58, ATF7IP

Column: pcbi.1010761.s009.xlsx-Endo_GEMs-V1390
Genes (26): SIN3A, LMBR1L, ZFHX3, SERINC5, LGALS2, UTY, FGFR1, GLUL, DENND10, CAMKK2, CEP250, PIDD1, KLHL3, PDE7A, KLK8, UGGT1, MATN2, MPV17L, POU2F1, ZNF665, DBF4B, CMTM2, PDIK1L, C12orf76, C19orf33, ING5

Column: pcbi.1010761.s009.xlsx-Endo_GEMs-V1391
Genes (26): KANSL3, ARK2N, TMEM158, NCKAP5L, TBKBP1, ENPP2, PATZ1, CLDN10, AGER, PMEPA1, SBF2, WFDC1, ANKRD27, INKA2, MCTP2, POC1B, MYO5A, VPS50, EEIG2, CES4A, SMG6, SIPA1L1, LINS1, RGS2, FAR1, PRKACA

Column: pcbi.1010761.s009.xlsx-Endo_GEMs-V1392
Genes (25): IL17RA, RFX7, STK38L, ARHGAP11B, COG5, MOAP1, INPP4B, PHLDA2, SEC24D, ZNF527, CYTL1, COP1, SH3YL1, TM6SF1, JAK2, SYT11, MED17, EP300, ARHGAP27, YPEL4, TRIM11, RIC1, ZNF564, LYN, GDPD5

Column: pcbi.1010761.s009.xlsx-Endo_GEMs-V1393
Genes (26): MAPK14, EP400, KIF21B, ANPEP, C3, TNFRSF10D, TBC1D2B, MTERF1, TP53I11, FMO4, SAMD10, NUDT17, ULK4, POGK, ZNF331, POLM, TBXAS1, ARMCX3, EED, CKAP4, DENND4C, SCX, C5orf22, MVB12B, URI1, OXR1

Column: pcbi.1010761.s009.xlsx-Endo_GEMs-V1394
Genes (27): ENTPD4, SLF1, GBP5, SLC24A4, ITCH, NUDT16, CCDC126, INPP4A, SRGAP2C, SPEN, RPUSD2, TAL1, PECAM1, NUSAP1, ULK4, PURB, ACSF3, KRI1, TRIB1, TNFSF13B, ZNF345, KIF13B, CPPED1, TMUB2, NLK, TMEM245, PRKCA

Column: pcbi.1010761.s009.xlsx-Endo_GEMs-V1395
Genes (27): ICA1, SLC15A4, SNX13, SH3YL1, SPOCK2, AMDHD2, MAGT1, PPP1R35, MTM1, TAF8, ZEB2, TRIM39, ARHGAP12, NUP98, LPCAT2, RBM47, NAA40, SLC2A11, CASD1, MPRIP, SPRR1B, VPS52, KAT6A, GLYR1, DAGLB, KRTDAP, SLC27A3

Column: pcbi.1010761.s009.xlsx-Endo_GEMs-V1396
Genes (28): UBQLN2, WASHC4, TARS3, ZNF765, PXN, METTL17, SYP, FGD4, YTHDF1, KRABD5, POLR2M, DDHD1, MGST2, DUSP14, ACSS2, NR4A1, LTBP4, STXBP2, TMEM182, KMT2D, FCHSD2, ZNF266, DNAJC27, TUBA1C, NCOA4, RANBP6, TRMT13, SMCHD1

Column: pcbi.1010761.s009.xlsx-Endo_GEMs-V1397
Genes (26): RNF6, HDIP1, CCDC14, SLC39A9, GRIPAP1, STX3, SLC24A1, SMAD7, ZNF646, XAB2, PRDM1, WDR82, ZCCHC18, POLG2, MTFP1, SLC16A6, CXCL1, ABHD2, LYRM7, PRPF18, CD55, NBEAL2, ZNF362, NUAK1, ZNF699, CCDC97

Column: pcbi.1010761.s009.xlsx-Endo_GEMs-V1398
Genes (28): FILIP1, CES2, RAB27A, LOXL2, RABGAP1, RNF43, TRAF5, SYNGAP1, SACM1L, NDE1, RAB29, MTA2, DIAPH2, AKAP10, AFAP1L2, DCAKD, EBLN2, ZNF432, ZNF302, PIK3C3, ATXN1L, KAT6A, GADD45G, NPIPB5, KCTD18, SCAF4, GLMN, TYK2

Column: pcbi.1010761.s009.xlsx-Endo_GEMs-V1399
Genes (25): DUSP28, CASP2, PIGG, QRICH1, ZNF362, KDM6B, BLTP3A, AGFG1, CD24, MBOAT7, BIRC3, R3HDM2, TMTC2, PAN3, ABCD1, PSD4, KIN, RNF122, XYLT1, KIF20B, DGKE, TRAPPC11, EXOG, MICAL1, ATP6V0A2

Column: pcbi.1010761.s009.xlsx-Endo_GEMs-V1400
Genes (24): NAALADL1, KLHL18, TFCP2, SLC7A6OS, USP47, VAMP4, H2AX, STX11, DENND10, TMCO6, DHRS1, KRABD2, ARMCX5, PAQR3, BIRC5, FHIT, GNPAT, LIN37, AGO2, MYL9, CDK19, ASTE1, AP3M2, JARID2

Column: pcbi.1010761.s009.xlsx-Endo_GEMs-V1401
Genes (26): PPP2R5E, LCOR, MAN2A2, NFIL3, MIDEAS, FBXW11, CHUK, ZNF148, PDE12, RRAGB, FBXO21, NPPC, CUX1, RAP2C, SPOPL, DAGLB, SRD5A3, CLOCK, PHF2, HFE, ZNF529, MX2, RETREG3, CMPK2, PECR, PNP

Column: pcbi.1010761.s009.xlsx-Endo_GEMs-V1402
Genes (24): TPPP3, SETD5, TAF1A, SESN3, NBPF15, NKRF, TMEM181, LIPT2, FBXO32, TUBGCP5, ARHGAP25, DCAF15, CNOT10, ATP8B2, DDX60, SLC16A13, CHKB, PHC1, ARHGEF9, TTN, TP53INP1, SCO2, NUP58, APOBEC3G

Column: pcbi.1010761.s009.xlsx-Endo_GEMs-V1403
Genes (28): ITPKB, EPS8L1, MMRN1, PDLIM5, STAT5A, IRF2BPL, SIN3B, DUSP5, SRRT, ZNF517, DGKH, NAF1, IGHMBP2, CHI3L1, ZNF222, ARID3A, RNF4, SULT1A1, CUL3, AKAP8L, ANKRD52, BCL3, MRPS31, HSPH1, KDM3A, ZNF512, CXCL5, PTPRJ

Column: pcbi.1010761.s009.xlsx-Endo_GEMs-V1404
Genes (27): TPCN1, TENT4A, REL, ZNF554, NTRK1, TRIM8, RBM12, AGFG2, RPA1, TMEM107, DOCK5, DIO2, TMEM191B, RNF130, RP9, STX1A, EDEM3, FAABTP, MAP3K8, PDK3, SP2, SLC45A3, ADARB1, RFWD3, RALGDS, HEY1, NMB

Column: pcbi.1010761.s009.xlsx-Endo_GEMs-V1405
Genes (26): PPM1A, EID3, METTL22, IGF2R, KIAA1328, XCL2, ZNF528, ARSA, BRF1, HCFC2, CDK12, RAB4B, TFCP2, PPP6R2, WAPL, DHX37, MYSM1, RTP4, SYNM, RPRD1A, ENDOV, CXXC1, BIRC3, RCHY1, ZSWIM8, P4HA2

Column: pcbi.1010761.s009.xlsx-Endo_GEMs-V1406
Genes (25): TACSTD2, FLVCR1, OGFRL1, LYRM7, ANKRD44, COX18, KLC1, SPNS3, TNS2, NAF1, OTUD5, SHC1, ZC3H18, RFLNB, DCAF16, ZNF721, VPS39, MALT1, SPTY2D1, F8A1, IL17RA, STX12, AMFR, TMOD2, MAN2A1

Column: pcbi.1010761.s009.xlsx-Endo_GEMs-V1407
Genes (26): SNX18, PNPT1, MYBL1, EIF4E3, ANKRD36C, MEPCE, ZNF100, LYZ, ANKRA2, KLRG1, ORMDL3, ERCC6, FNIP2, CLK4, TMEM131, ZNF770, C1QTNF3, VPS45, ARMC7, ARID1B, ZSCAN26, ARL14EP, SELENOO, MMGT1, JAK3, PIGG

Column: pcbi.1010761.s009.xlsx-Endo_GEMs-V1408
Genes (23): GTPBP1, OSBPL5, QRICH1, ATP6V0A1, TCP11L2, CCNG2, NHSL2, NAA25, C2CD3, CYP27A1, PARP15, STMN1, CCDC3, IKZF5, WASHC1, GUCY1A1, TAF3, RALGAPB, PSEN1, KBTBD2, MLLT10, ZC3H4, ERMAP

Column: pcbi.1010761.s009.xlsx-Endo_GEMs-V1409
Genes (28): ABHD17A, UBQLN2, SOX18, CLCN7, FOXJ2, LPAR2, P2RY8, CEP350, SYTL3, SUMO4, POLD4, NIBAN1, ABCB10, PDPK1, IDO1, ATF7IP, SCG5, POGLUT1, PARP8, NDE1, SLC2A6, TTC39B, RUNX1T1, ANKRD36C, GPRC5A, KLHL12, ETV6, NCBP3

Column: pcbi.1010761.s009.xlsx-Endo_GEMs-V1410
Genes (27): DBF4B, PPM1D, DCN, STX1A, ARRDC2, PILRB, PNPLA6, SATB1, CENPC, TSLIG2, MEF2A, C1orf56, COL5A2, ANGEL2, ZZEF1, SULF1, ZNF222, LMCD1, LRRK2, PATZ1, TBC1D19, GZMA, FBXO3, LRCOL1, CEACAM21, TMCC1, BOLA2B

Column: pcbi.1010761.s009.xlsx-Endo_GEMs-V1411
Genes (26): CASP2, DNAJC10, FAM228B, TTC32, TTF1, STRN4, ZNF414, ZSCAN12, SDC4, SFMBT2, H2BC21, CNOT6, ZNFX1, BDKRB2, DICER1, LPAR6, FBXL20, RND1, MAP3K8, CA9, NCOA2, ZNF362, TAPT1, MCF2L2, GGA2, BLTP1

Column: pcbi.1010761.s009.xlsx-Endo_GEMs-V1412
Genes (27): BCL6, H2AC20, PRPS1, EXOC4, MIGA2, INPP4B, RSKR, DBF4, C3orf38, ATF5, TK2, LATS1, CCNA2, CHRNB1, GTF3C1, SH2B2, ELK3, FCN1, ZNF808, WDFY3, STXBP3, PGBD2, WASHC1, NIN, NEFL, ADHFE1, RALGAPA1

Column: pcbi.1010761.s009.xlsx-Endo_GEMs-V1413
Genes (26): UAP1, CDKN3, GNPAT, COL5A2, RBM41, SBF1, PELI1, SGSH, KCTD20, ABLIM1, ZNF92, DSE, AGAP6, SYNE2, SLC7A7, KIZ, TUBB, RC3H1, ZNF7, SPATA2L, EP400, SENP7, DGKE, CHERP, PLCG2, PRR4
